Paper: PMC7131892 (part 184 of 222)
Gene lists read by software from the paper's tables and supplementary files (Rummagene). Names were converted to human gene symbols, whatever the organism studied; row order is not kept.

Column: NIHMS1554664-supplement-Sup_DataSet_6.xlsx-GO_Neuron_ASD-Unnamed_406
Genes (10): DDIT4, IL15, JUP, LSM14A, MB21D2, NANOS2, TP53RK, TRAPPC6B, TREML4, VDAC1

Column: NIHMS1554664-supplement-Sup_DataSet_6.xlsx-GO_Neuron_ASD-Unnamed_407
Genes (10): ANXA2, FIS1, GATC, ITGA2, NANOS1, PDHB, PLSCR1, POP7, RPL4, SCRIB

Column: NIHMS1554664-supplement-Sup_DataSet_6.xlsx-GO_Neuron_ASD-Unnamed_408
Genes (9): ACOX2, CASP3, CLP1, DES, DPYD, MTCL3, S100A14, SPATA13, TIGIT

Column: NIHMS1554664-supplement-Sup_DataSet_6.xlsx-GO_Neuron_ASD-Unnamed_409
Genes (10): ARHGEF37, CADM2, CLDN7, ENTPD8, HMGB1, RELA, RPL17, STAT3, TLR3, UBXN2B

Column: NIHMS1554664-supplement-Sup_DataSet_6.xlsx-GO_Neuron_ASD-Unnamed_410
Genes (10): CSRP2, GRIN2A, GSTM4, IST1, NDUFA7, PAX5, RPL14, TERT, TRMT112, VPS16

Column: NIHMS1554664-supplement-Sup_DataSet_6.xlsx-GO_Neuron_ASD-Unnamed_411
Genes (9): ANXA2, BAIAP2, CD55, CGAS, CPTP, H1-0, IQGAP3, NABP1, PLA2G4F

Column: NIHMS1554664-supplement-Sup_DataSet_6.xlsx-GO_Neuron_ASD-Unnamed_412
Genes (9): CADM1, CREBRF, DENND5A, IRS1, PLEKHM1, PNRC2, TOPAZ1, XRCC6, YES1

Column: NIHMS1554664-supplement-Sup_DataSet_6.xlsx-GO_Neuron_ASD-Unnamed_413
Genes (9): CHST14, CTNNA3, HCN1, HMGB1, PGA3, PIK3R4, RHOG, TDRD12, XPOT

Column: NIHMS1554664-supplement-Sup_DataSet_6.xlsx-GO_Neuron_ASD-Unnamed_414
Genes (9): ADA, ADCY1, CPT1C, FMNL1, IRGM, PKP3, RPLP2, STK31, TRMT10C

Column: NIHMS1554664-supplement-Sup_DataSet_6.xlsx-GO_Neuron_ASD-Unnamed_415
Genes (9): ADA, AP3M1, CD151, CTU2, FASN, HNF4G, PGAM5, SEPTIN9, SLC39A10

Column: NIHMS1554664-supplement-Sup_DataSet_6.xlsx-GO_Neuron_ASD-Unnamed_416
Genes (9): ATP6V1E2, CIB1, DCXR, H1-10, MED30, NECTIN3, SNAPC5, SND1, SRC

Column: NIHMS1554664-supplement-Sup_DataSet_6.xlsx-GO_Neuron_ASD-Unnamed_417
Genes (8): ANKFY1, BTD, ENTPD4, FLII, HRAS, PELI1, RAB11B, SPIDR

Column: NIHMS1554664-supplement-Sup_DataSet_6.xlsx-GO_Neuron_ASD-Unnamed_418
Genes (9): C5AR1, CHMP4A, ELOVL6, GPER1, IRS2, OGDHL, P4HB, PLEC, SMAD2

Column: NIHMS1554664-supplement-Sup_DataSet_6.xlsx-GO_Neuron_ASD-Unnamed_419
Genes (8): ABCA1, BICD2, CR1L, ENTPD6, GAK, MRTFB, PFKFB3, SART1

Column: NIHMS1554664-supplement-Sup_DataSet_6.xlsx-GO_Neuron_ASD-Unnamed_420
Genes (9): BCR, CALR, ENPP1, FOLR2, MYO1C, PGA5, PLA2G1B, SHTN1, TSLIG1

Column: NIHMS1554664-supplement-Sup_DataSet_6.xlsx-GO_Neuron_ASD-Unnamed_421
Genes (9): CASP7, CDC42EP4, DYNLL2, FGF3, PGK2, PLCG2, PUS1, RPS26, SELL

Column: NIHMS1554664-supplement-Sup_DataSet_6.xlsx-GO_Neuron_ASD-Unnamed_422
Genes (8): CAVIN1, CDH5, INSR, IRAK4, METTL3, RPL14, RPL37A, SBK2

Column: NIHMS1554664-supplement-Sup_DataSet_6.xlsx-GO_Neuron_ASD-Unnamed_423
Genes (8): BTRC, CLEC4C, FZD2, HMGB1, POLR2L, PRKCE, RILPL1, RPL12

Column: NIHMS1554664-supplement-Sup_DataSet_6.xlsx-GO_Neuron_ASD-Unnamed_424
Genes (8): C15orf62, CARD11, ENTPD7, GABRB3, PTPRT, RPS27, SCRIB, UGT2B7

Column: NIHMS1554664-supplement-Sup_DataSet_6.xlsx-GO_Neuron_ASD-Unnamed_425
Genes (8): GPATCH3, HSP90B1, IMP3, NOXA1, OXTR, PGAM1, PTPN1, RPL23A

Column: NIHMS1554664-supplement-Sup_DataSet_6.xlsx-GO_Neuron_ASD-Unnamed_426
Genes (8): CD247, DALRD3, DSEL, LRRK2, NPM1, NUDT16, SMAD3, SRC

Column: NIHMS1554664-supplement-Sup_DataSet_6.xlsx-GO_Neuron_ASD-Unnamed_427
Genes (8): ADGRB1, CD3E, ETFDH, NKX3-1, NSUN3, SKIC3, SND1, TBC1D28

Column: NIHMS1554664-supplement-Sup_DataSet_6.xlsx-GO_Neuron_ASD-Unnamed_428
Genes (8): CYP4F11, PHB1, PJA2, RPL10A, RPP25, SPTAN1, SRGAP3, TIGIT

Column: NIHMS1554664-supplement-Sup_DataSet_6.xlsx-GO_Neuron_ASD-Unnamed_429
Genes (8): CNOT7, CR1, EXOSC4, IPO4, LDHAL6B, NOD2, RPS26, SYNM

Column: NIHMS1554664-supplement-Sup_DataSet_6.xlsx-GO_Neuron_ASD-Unnamed_430
Genes (8): BSG, CD2AP, EXD1, FCGR3A, FES, MTOR, OR51E2, TRAPPC4

Column: NIHMS1554664-supplement-Sup_DataSet_6.xlsx-GO_Neuron_ASD-Unnamed_431
Genes (8): ANXA2, BPGM, PLPP4, PNP, RPL23A, RRS1, STRN3, TRIM68

Column: NIHMS1554664-supplement-Sup_DataSet_6.xlsx-GO_Neuron_ASD-Unnamed_432
Genes (8): ACOT12, CADM1, CTNND1, FARSA, KMT2D, LIME1, RGPD4, SMG5

Column: NIHMS1554664-supplement-Sup_DataSet_6.xlsx-GO_Neuron_ASD-Unnamed_433
Genes (7): ARHGEF12, CTNNA3, CYP7B1, GEMIN4, GIGYF2, GPD1, LGR4

Column: NIHMS1554664-supplement-Sup_DataSet_6.xlsx-GO_Neuron_ASD-Unnamed_434
Genes (8): CES2, CYP7A1, FHL3, MUC12, PDE7A, PLD6, RACK1, TBC1D9B

Column: NIHMS1554664-supplement-Sup_DataSet_6.xlsx-GO_Neuron_ASD-Unnamed_435
Genes (8): ACTG1, CFI, CTNNB1, NT5M, PDGFA, PDP2, PSTK, SNX2

Column: NIHMS1554664-supplement-Sup_DataSet_6.xlsx-GO_Neuron_ASD-Unnamed_436
Genes (8): ACSM6, CLEC6A, DDIT4, EFNA5, MYO5A, PRKRA, RNPS1, S1PR3

Column: NIHMS1554664-supplement-Sup_DataSet_6.xlsx-GO_Neuron_ASD-Unnamed_437
Genes (8): ABCD2, DENND1B, EMP2, KCTD6, PKP3, PPA1, RPS29, SPTAN1

Column: NIHMS1554664-supplement-Sup_DataSet_6.xlsx-GO_Neuron_ASD-Unnamed_438
Genes (8): ARV1, DNASE1, MYO1C, NRAS, POLR2A, STAT3, TSPAN4, UBOX5

Column: NIHMS1554664-supplement-Sup_DataSet_6.xlsx-GO_Neuron_ASD-Unnamed_439
Genes (8): CHUK, CSPG4, FLRT2, GALT, ITSN2, MRPS11, PPME1, UGT3A2

Column: NIHMS1554664-supplement-Sup_DataSet_6.xlsx-GO_Neuron_ASD-Unnamed_440
Genes (8): CALM1, LMLN, NOP10, PC, PLA2G4F, PPP2R2A, PVRIG, TENM3

Column: NIHMS1554664-supplement-Sup_DataSet_6.xlsx-GO_Neuron_ASD-Unnamed_441
Genes (8): IPO9, LAT, MAP2K1, P4HB, PI4KA, TDRKH, UBA52, UGT2A1

Column: NIHMS1554664-supplement-Sup_DataSet_6.xlsx-GO_Neuron_ASD-Unnamed_442
Genes (8): ATP6V0C, EXOSC6, NCKIPSD, P2RY12, STAT5B, TSEN54, TWF2, UNC13B

Column: NIHMS1554664-supplement-Sup_DataSet_6.xlsx-GO_Neuron_ASD-Unnamed_443
Genes (8): CDC42BPB, KLRK1, LEP, LYN, PIP5K1C, RPL41, SIN3A, YBEY

Column: NIHMS1554664-supplement-Sup_DataSet_6.xlsx-GO_Neuron_ASD-Unnamed_444
Genes (8): DENND4B, EEF1G, MUC5AC, PATL2, PCCA, PPP1CC, PTAFR, RPL35A

Column: NIHMS1554664-supplement-Sup_DataSet_6.xlsx-GO_Neuron_ASD-Unnamed_445
Genes (8): ARHGEF15, DRD5, GPX1, HMSD, ITGB3, LPL, NF2, UTP11

Column: NIHMS1554664-supplement-Sup_DataSet_6.xlsx-GO_Neuron_ASD-Unnamed_446
Genes (7): CHP1, P2RY1, RPS28, RUSC2, TYW2, UBA52, UCP3

Column: NIHMS1554664-supplement-Sup_DataSet_6.xlsx-GO_Neuron_ASD-Unnamed_447
Genes (8): ACSF3, NFAM1, RASGEF1A, S1PR2, SLFN14, SPRY4, TBL3, WNT10B

Column: NIHMS1554664-supplement-Sup_DataSet_6.xlsx-GO_Neuron_ASD-Unnamed_448
Genes (7): ACOT4, APOBEC3G, CHML, IRGM, NOC4L, PEAK3, SMAD1

Column: NIHMS1554664-supplement-Sup_DataSet_6.xlsx-GO_Neuron_ASD-Unnamed_449
Genes (7): ACAD9, BRF1, ECT2L, EIF6, FOCAD, MGMT, RBM14

Column: NIHMS1554664-supplement-Sup_DataSet_6.xlsx-GO_Neuron_ASD-Unnamed_450
Genes (7): AKAP13, APOBEC3C, ERFE, INTS5, PARVB, TBC1D8, TLR9

Column: NIHMS1554664-supplement-Sup_DataSet_6.xlsx-GO_Neuron_ASD-Unnamed_451
Genes (7): ALOXE3, DDX51, FSHR, INS, LILRA4, PPIA, RANBP17

Column: NIHMS1554664-supplement-Sup_DataSet_6.xlsx-GO_Neuron_ASD-Unnamed_452
Genes (6): ALOX12B, EVL, IPO7, LILRA2, PAQR8, TARS3

Column: NIHMS1554664-supplement-Sup_DataSet_6.xlsx-GO_Neuron_ASD-Unnamed_453
Genes (7): AFAP1, ALOX15B, ARPC4, RGL3, RPL17, SP1, TADA3

Column: NIHMS1554664-supplement-Sup_DataSet_6.xlsx-GO_Neuron_ASD-Unnamed_454
Genes (6): ARPC1A, DENND6B, MME, MYBL1, P2RY6, PTGR3

Column: NIHMS1554664-supplement-Sup_DataSet_6.xlsx-GO_Neuron_ASD-Unnamed_455
Genes (6): AJAP1, GPAT2, IFNB1, ITSN1, TH, TICAM2

Column: NIHMS1554664-supplement-Sup_DataSet_6.xlsx-GO_Neuron_ASD-Unnamed_456
Genes (6): BCDIN3D, CEBPB, CFHR1, CYP8B1, DENND1B, PDLIM7

Column: NIHMS1554664-supplement-Sup_DataSet_6.xlsx-GO_Neuron_ASD-Unnamed_457
Genes (6): ANXA6, D2HGDH, LAT, MAPT, PDE3A, UBE2V1

Column: NIHMS1554664-supplement-Sup_DataSet_6.xlsx-GO_Neuron_ASD-Unnamed_458
Genes (6): ADIPOQ, ARHGEF33, CYP7B1, IGF2R, LIN28B, PRKDC

Column: NIHMS1554664-supplement-Sup_DataSet_6.xlsx-GO_Neuron_ASD-Unnamed_459
Genes (6): ARHGEF28, DHTKD1, GTF2F2, LYN, PCBP2, RARG

Column: NIHMS1554664-supplement-Sup_DataSet_6.xlsx-GO_Neuron_ASD-Unnamed_460
Genes (6): BRK1, FBLL1, KAT5, PRKAG1, SVIL, TBC1D26

Column: NIHMS1554664-supplement-Sup_DataSet_6.xlsx-GO_Neuron_ASD-Unnamed_461
Genes (6): ARHGEF38, DPP4, ESRRA, IDH2, LSM14A, RPL14

Column: NIHMS1554664-supplement-Sup_DataSet_6.xlsx-GO_Neuron_ASD-Unnamed_462
Genes (5): ABAT, ADAT2, ADCY5, ARHGEF25, PARVA

Column: NIHMS1554664-supplement-Sup_DataSet_6.xlsx-GO_Neuron_ASD-Unnamed_464
Genes (5): ACOT1, GRIN2B, IARS1, JUP, NRAP

Column: NIHMS1554664-supplement-Sup_DataSet_6.xlsx-Go_Neuron_BD-intersection
Genes (185): AARS1, ABCC8, ABHD5, ADIPOR2, AGK, AK2, AKAP8L, ALMS1, ANGEL1, ANK1, ANKIB1, AOC1, AP1M2, AP2B1, APOA4, ARF5, ARHGAP44, ATP1A2, ATXN7L3, BAD, BMPR1A, CACNA1G, CAD, CALCR, CAMK2B, CAMKK1, CAPN3, CASP10, CD38, CDH1, CELF2, CENPT, CFH, CFTR, CHD8, CHDH, CHMP2A, COX6A1, CREBBP, CX3CL1, CYBA, CYLD, CYP26B1, CYP51A1, CYTH3, DDHD2, DDX1, DDX11, DDX20, DHX33, DNAH5, DNM2, DPEP1, DPM1, DVL2, EHD3, EIF2AK2, EP300, ERCC1, ERI1, ERP44, ESR1, FCGR2B, FMO1, FOXN3, FYN, GAL, GCLC, GCN1, GDPD3, GLI1, GNA15, GNGT1, GUCA2B, HDAC5, HDAC7, HERPUD1, HOXA11, HRH3, ICA1, IGF1, ILF3, IRF3, ITCH, ITGA3, ITIH4, KDM1A, KDM7A, KIF20A, KMT2E, KRIT1, LAP3, LRP2, LTK, LYZ, MAD1L1, MAP2, MAP2K4, MAPK1, MARK2, MED24, MEF2C, MLH1, MRE11, MTFR1, MTMR7, MYH7B, MYO9A, NAV3, NCAPD2, NCAPH2, NDUFAB1, NEDD4, NME1-NME2, NR1H3, NR1H4, PAFAH1B1, PARP3, PDE4A, PDK2, PGLYRP1, PGM3, PLEKHA5, PLXND1, POLQ, POLR2J, PPARGC1A, PPP2R5D, PPP5C, PRKAR2B, PRKCH, PRKCZ, PSMB6, PTPRN, RBL1, RBM5, REV3L, RFX3, RHBDF1, RHOA, RNF10, ROCK1, ROS1, RPS6KA2, RTN4R, SAMD4A, SARM1, SCARB1, SELE, SEMA3F, SEZ6, SIRT1, SIX4, SLC12A2, SLC46A1, SLC4A1, SLC8A3, SNAI2, SNU13, SPHK2, STAB1, STAP1, STAU2, SYT7, TAC1, TACR2, TBXA2R, TFAP2B, TG, TIPIN, TP53BP1, TSG101, UBR2, UPF1, UQCRC1, USH1C, VIM, VPS41, VPS50, VTA1, WIPI1, YBX3, ZC3H3, ZMYND11, ZRANB1

Column: NIHMS1554664-supplement-Sup_DataSet_6.xlsx-Go_Neuron_BD-Unnamed_9
Genes (252): AARS1, ABCC2, ABCC8, ABL1, ADAM22, ADAMTS6, ADIPOR2, ALOX5, ANK1, ANKIB1, AOC1, AP3D1, APOA4, APOBEC3H, APOC3, AQP6, ARG2, ARHGAP33, ARHGAP44, ASH1L, ATP11B, BAD, CACNA1C, CACNA1G, CACNA2D2, CAD, CAND1, CASQ2, CCL2, CCL26, CDC27, CDH1, CDH10, CDH3, CELSR1, CENPT, CFLAR, CFTR, CHMP1A, CHMP2A, CHRNA3, CIRBP, CLASP1, CLSPN, CNR1, CNTLN, COX15, COX5B, COX6A1, CPS1, CPSF1, CPT1A, CREBBP, CRLF1, CROT, CSF3, CSK, CTNNA2, CUBN, CX3CL1, CYBA, CYLD, DBNDD1, DCUN1D1, DDHD2, DDT, DDX1, DDX20, DERL2, DNM2, DNMT3B, DPEP1, DRD4, DVL2, EARS2, EDN1, EIF4B, EIF5, ELL, EP300, EPS15, ERLEC1, ESR1, ESRP2, EZR, FBXO5, FGFR2, FLT4, FMO1, FOXP1, FYN, GAB2, GAL, GATA3, GCFC2, GCKR, GLI3, GNA15, GNAI3, GRAP2, GUCA1C, HAGH, HDAC7, HIF1A, HIPK2, HSPE1, HTR2A, HYAL2, IGF1, INPP4A, IP6K2, IRAK3, ISL1, ITCH, ITIH1, JARID2, KCNG1, KDM1A, KDM2B, KDM7A, KIF14, KIF15, KIF20A, KMT2A, KMT2E, KRT33A, LIG3, LRP2, LTK, LYZL1, MACROH2A2, MAP2, MAP2K4, MAP3K9, MAPK1, MARCO, MARK2, MED17, MED24, MKS1, MLH1, MPP4, MRE11, MSH4, MVP, MYCBP2, MYOC, MYOT, NAALAD2, NAGPA, NCAPG, NEDD4, NEDD4L, NFYA, NISCH, NME1-NME2, NR1H4, NRP1, NUCB2, P2RX7, PABPC4, PADI2, PALS1, PARP3, PAX2, PDE8A, PDK4, PGLYRP1, PGM1, PHLPP2, PI4K2B, PIGH, PIGQ, PIK3C2A, PIN1, PKD1, PLTP, PLXND1, POR, PPM1F, PPP2R5A, PRDM1, PRODH, PRPF6, PSEN1, PSMA5, PSMD3, PTPRN, PUS7, RAB11A, RAB35, RAD51, RALA, RANBP3, RAP1GAP, RFC1, RHOA, RIMS1, RNASEL, RNF10, RPL19, RTN4R, SAMD4A, SARM1, SCARB1, SCD, SCIN, SERPINB3, SFSWAP, SIRT1, SIRT4, SLC18A1, SLC23A2, SLC24A1, SLC4A1, SLC4A9, SLC6A4, SMARCA4, SMCHD1, SMG6, SMPD3, SNX5, SPHK2, SPR, SRF, STAG3, STAM2, SUPT16H, SYT7, TACR2, TBPL1, TBX21, TEAD3, TFAP2B, TFAP2D, TFPI, THOC5, THRAP3, TNIP3, TRIM28, TRIP13, TSG101, TTLL1, TYROBP, UBE2B, UCP1, UPF1, UTP18, VAMP3, VPS41, WIPI1, XPNPEP1

Column: NIHMS1554664-supplement-Sup_DataSet_6.xlsx-Go_Neuron_BD-Unnamed_10
Genes (270): ABCC2, ABCC8, ABL1, ACD, ACTB, ADCY2, AFG1L, AGK, AGO1, ALOX5, ANKRD27, AP3D1, APAF1, APOA1, APOA4, APOC3, AQP8, ARHGAP33, ARHGAP44, ARHGEF5, ATP11B, AXIN1, BAD, BMP7, BMPR1A, BRD1, CACNA1C, CACNA1D, CACNA1I, CACNG3, CAD, CAPN1, CAPN3, CASP8, CASR, CCDC88C, CD38, CD59, CDC23, CDC42, CDC45, CDKL3, CDON, CELF4, CFTR, CHAT, CHMP1A, CHMP2A, CHMP5, COX15, COX5B, COX8A, CPS1, CPSF6, CREBBP, CROT, CSK, CTNNA1, CTNS, CUL7, CX3CL1, CXCL2, CYP26A1, CYP26B1, DDX18, DEPDC5, DHODH, DNAH1, DNAH11, DNAH5, DNAJC25, DNM2, DPH1, DUSP26, DVL2, EDC4, EDN1, EFNA2, EGR2, ENDOU, EP300, ERCC1, ESR1, EZR, FARP2, FBXL3, FGF10, FGFR1, FGFR2, FKBP1A, FLT3LG, FOLH1, FOSL2, FOXF1, FRYL, FYN, GCFC2, GGCT, GIPR, GLI3, GNAI3, GNB5, GSK3B, HDAC5, HDAC7, HHATL, HIF1A, HIPK2, HNRNPC, HSPD1, HYAL2, IFNAR2, IFT172, IGSF9B, ISL1, ITCH, ITGA3, JAK2, KCNC1, KCNQ2, KCNS1, KDM1A, KDM4A, KIF14, KIF20A, KIF9, LDB3, LPAR2, LRP1, LRP2, LSS, LTBP1, LTF, LYG1, MAP1S, MAP2, MAP2K3, MAP4, MAPK1, MAPK3, MAPRE1, MATR3, MED24, MEF2A, MGST2, MKNK2, MLH1, MLXIPL, MMP24, MNAT1, MPHOSPH9, MPO, MRE11, MRPL18, MSH4, NAALAD2, NCAN, NCAPH, NDST1, NEDD4, NEDD4L, NISCH, NMT2, NOX4, NR1H3, NR1H4, NRP1, NRP2, NSUN2, NUB1, OPRM1, P2RX7, PCBD2, PDK2, PDPR, PHF23, PI3, PIAS1, PIGU, PIWIL1, PKD1, PLA2G15, PLA2G3, PLOD1, PMPCB, PMS1, PNKP, PNPO, POLR3G, POU1F1, PPARGC1A, PPM1A, PPP2R5B, PPP5C, PRKCH, PRMT7, PROZ, PRPF31, PSEN1, PSMB4, PTPRC, PTPRN, RAD51, RFC2, RHAG, RHOA, RNF216, RPL18, RPS6KA2, SARS2, SELENOS, SETD6, SFRP1, SIRT2, SIX4, SLAIN2, SLC12A2, SLC22A7, SLC25A17, SLC35H1, SLC8A3, SMARCB1, SMG6, SMPD3, SNX16, SOX8, SPAG9, SPCS1, SPEF1, SPTBN2, SRF, SRPK2, STX1B, STXBP2, SULF1, SYNJ2, SYT13, SYT7, TAB2, TBL2, TBXA2R, THOC3, THOC5, THRAP3, TIE1, TP53INP2, TP73, TPR, TRIM28, TRIP4, TUBE1, TUBG2, TYRO3, UBE2B, UBE3C, UBR2, UBR5, UFD1, UQCRC1, USH2A, VPS35, WFDC3, XRCC5, YBX3, YTHDC1, ZAP70, ZBTB16, ZFYVE16, ZFYVE26, ZMYND8

Column: NIHMS1554664-supplement-Sup_DataSet_6.xlsx-Go_Neuron_BD-Unnamed_11
Genes (287): ABCB5, ABCC1, ABCC2, ABCC8, ABL1, ACD, ACOD1, ACTB, ACTN2, ADAR, ADCYAP1, ADD2, ADRB1, AGA, AGK, AGO1, AHCY, AKR7A2, ANKRD36C, AOC1, AP2S1, AP3D1, APOA1, APOA2, APOBEC3A, APOC3, AQR, ARAP2, AREG, ARFGEF1, ARG1, ARID4A, ATP1A2, ATP5MJ, ATP6V0A1, AURKA, BAG4, BAHD1, CACNA1D, CACNA1G, CACNA1I, CACNB2, CCDC88C, CCL22, CCL26, CD59, CDC23, CDC6, CDH3, CDON, CELF3, CENPA, CHMP1A, CHRNA4, CLTCL1, CLU, CNTN1, COL6A1, COX5B, COX6A1, CPEB4, CPT1A, CSK, CSNK1A1, CTSF, CX3CL1, CYBA, CYLD, CYP51A1, DBF4, DDX11, DGAT2, DNAJC3, DNM2, DPEP1, DPH5, DPYD, DSG2, DVL1, DYNLL1, EDN1, EEF1A2, EFNB3, EHD4, EIF2AK2, EIF2B4, ELL, EP300, EPHA8, ESR1, EYA1, FAP, FAS, FBXO5, FGF10, FGF4, FLT3LG, FOXP1, FSCN1, FSTL4, FYN, FZR1, GABARAPL2, GAL, GNL3, GOLGA5, GOSR2, GPI, GRAP2, GRIA1, GRK1, GSK3A, GSK3B, GSS, GTF3C3, GUCA1A, HACD3, HARS2, HDAC4, HDAC7, HDAC9, HGF, HOXA1, HOXB1, HRH2, IK, IL2, IL23R, INPP5A, INPP5K, IP6K2, ITCH, ITGA3, ITIH3, JMJD6, KCNA2, KDSR, KIF14, KIF16B, LIMCH1, LRP1, LRP2, LYPLA2, MAGI3, MAP1LC3A, MAP2, MAPK1, MAPK3, MARK2, MARK4, MEF2A, MET, MGST2, MLH1, MNAT1, MTFR1, MTMR2, NCDN, NDUFA13, NEDD4L, NFKB1, NME3, NME5, NR1H4, NSUN4, OBSL1, OTUB1, PAFAH1B1, PCID2, PGLYRP4, PIH1D1, PKD1, PLEKHG6, PMS1, POLE2, POLR3B, POR, PPARG, PPARGC1A, PPM1G, PPP2R3A, PRKACA, PRKCQ, PRM2, PSEN1, PSMA4, PSMB10, PSMB6, PTHLH, PTPRO, PTS, QKI, RAB11A, RAB27B, RAD18, RAD51, RARRES2, RBBP8, RBP1, RHOA, RIPK2, RNASEL, RNF216, RPGRIP1L, RPL31, RPTOR, RPUSD2, RUNDC3A, RWDD3, SATB2, SCAP, SCARB1, SCRN1, SDCCAG8, SEL1L, SERPINC1, SETD1B, SF3A1, SFRP1, SH3PXD2A, SIRT2, SIRT4, SLC12A2, SLC17A7, SLC22A16, SLC22A2, SLC23A2, SLC25A17, SLC25A24, SLC34A1, SLC4A10, SLC8A3, SNAI2, SORBS1, SOX6, SPAG9, SPCS1, SPPL3, SPTBN2, SRI, STARD7, STAU2, STK24, STMN2, STRA6, STX1B, STYK1, SUB1, SUN2, SYPL1, SYT1, TACR2, TBXA2R, TDRD3, TGFB1, THBS4, THOC3, THRA, TNC, TNR, TOX3, TP53, TP73, TRIM37, TRPV4, TSG101, TSPO, TTLL1, TXK, TYR, TYRO3, UCKL1, UFD1, UFL1, ULK3, UNG, UPF1, VAMP3, VIM, VPS29, VPS4A, VRK2, WAPL, WFDC3, ZAP70, ZNF346, ZPR1

Column: NIHMS1554664-supplement-Sup_DataSet_6.xlsx-Go_Neuron_BD-Unnamed_12
Genes (289): AACS, ABCF2, ACD, ACHE, ACTB, ACTN2, ACTN4, ACTR2, ADAR, ADCY2, ADIPOR2, ADORA1, ALKBH5, ANK1, APOA1, APOA2, APOA4, APOBEC3F, AQP10, AQR, ARFGEF1, ARG1, ARHGAP44, ARHGEF2, ASPM, ATP1A2, ATP1B3, ATP2B4, ATP6V1H, ATXN7L3, BAG4, BANF1, BLMH, BMP6, BMPR1A, BPGM, BTBD1, CACNA1C, CACNA1I, CACNA2D2, CACNB2, CACTIN, CALCRL, CALM3, CAMK1G, CAMSAP3, CAPN3, CAPZB, CATSPER1, CBL, CCL17, CCL26, CCND1, CD40, CDAN1, CDC42, CDH3, CDK6, CENPT, CFLAR, CHD8, CHDH, CHMP2A, CHRM3, CLCA4, CLDN18, CLU, CNGA1, CNOT1, CNR1, COX8A, CPS1, CPSF3, CREB1, CROCC, CRY1, CRY2, CSF3, CSK, CSNK2A2, CUL9, CX3CL1, CYP19A1, CYP26B1, CYP27B1, CYREN, DAPP1, DAZL, DCST1, DDHD2, DDX11, DDX49, DERL2, DLG4, DLX5, DNAH11, DNAI1, DNAJB7, DPEP3, DRC4, DUSP1, DVL1, EDN1, EEF1A2, EGR2, EIF4G1, EP300, EPHA4, EPS15, EYA1, EZR, F11, FAP, FARSB, FBXW7, FCER1G, FECH, FGFR1, FOLR1, FOXP1, FYN, GAL3ST1, GAL3ST3, GCG, GGT7, GLTP, GMPR2, GNA15, GNAI3, GPC1, GRAP2, GSK3B, GUCA1C, GYS1, HAUS2, HDAC5, HDAC7, HIPK2, HOXA11, HOXA3, HPX, HUS1, IFIH1, IFT80, IL32, IL4R, IP6K2, ITCH, ITIH3, KCNAB2, KCNIP3, KCNJ13, KIF14, KIF15, KLC1, KLC2, KMT2A, LDB1, LDLR, LIMCH1, LIN28A, LSG1, LSM1, LYG2, MAP1LC3A, MAP2, MAP2K7, MAPK14, MAPK3, MARCO, MECOM, MGST1, MIA3, MITD1, MLLT10, MMP24, MRE11, MTMR3, MYOC, MYRF, NAA40, NFE2L3, NHSL1, NME1, NME4, NOP53, NOX4, NPC1L1, NR1H4, NUCKS1, NUTF2, OGDH, PAIP2, PAX2, PDE4C, PELI3, PIAS1, PIK3R2, PIKFYVE, PKD1, PLEKHA4, PLXNA4, POLDIP3, POLI, PPARG, PPP2R2C, PPP5C, PRDX5, PRKCA, PRKCD, PRSS8, PSEN1, PSMA5, PTGIS, PTK7, PTN, PXDN, RAB11A, RABGAP1, RAD18, RASAL3, REM1, RHAG, RHOA, RIF1, RIMS1, RNF4, RNF8, ROCK1, ROS1, RPL6, RPS6KA2, RPTOR, RTN4R, RUNX2, SAA2, SCFD1, SDHD, SEC61B, SEL1L, SETDB1, SF3B1, SGPP2, SHH, SIRT1, SKIC8, SLAIN2, SLC22A14, SLC25A17, SLC44A2, SLC66A1, SLC8A3, SLF1, SMG6, SNAP91, SNCB, SNX17, SOD3, SPAG9, SRSF5, STAG3, STAM2, STIMATE, STMN1, STN1, SYT7, TAC1, TGFB1, TGFBR3, THRA, TIA1, TP73, TPR, TRPV4, TSPO, TUBA3D, TULP3, TUSC2, UBR2, UCKL1, UQCRB, UTP25, VAMP3, VPS41, VPS4A, XRCC5, YARS1, ZCCHC8, ZMYND8

Column: NIHMS1554664-supplement-Sup_DataSet_6.xlsx-Go_Neuron_BD-Unnamed_13
Genes (277): ABCB6, ABCC1, ABCG1, ABL1, ACAT2, ACOT7, ACTR2, ACVR2B, ADCYAP1R1, ADGRF5, ADORA1, AK1, AKR1B1, AKT2, APOA1, APOA2, APOA4, AQP7, ARHGAP44, ARL6, ASIC2, ATP2B1, ATXN1, ATXN7L3, BANF1, BAX, BCAR1, BCL2L12, BIRC3, BMPR1A, BNIP3L, BRD8, CACNA1C, CACNA1D, CACNA1G, CAD, CARF, CATSPER4, CBARP, CCAR2, CCDC62, CCL24, CCL26, CCN5, CCR7, CDC25B, CDC42, CDK11A, CDKN1B, CDKN2C, CDO1, CELF4, CEP68, CHMP3, CIT, CLEC16A, CNR1, COX4I1, CREB1, CSK, CTCF, CUBN, CYLD, CYP24A1, CYP2D6, DCDC2, DDX1, DDX25, DEGS2, DHCR24, DNA2, DNAH11, DNAH5, DNAJA1, DNAJC25, DNMT3A, DPH2, DRC4, DUSP4, DYNC2I1, EBI3, EDEM2, EIF2AK2, EIF2B4, ELOC, ENG, EP300, EPHA4, EPHA6, EPM2A, EPS15, ERCC8, EYA1, FCER1G, FERMT2, FGF20, FGF21, FGF8, FGFR1, FGFR2, FKBP1A, FOXF1, FOXM1, FOXO3, FOXP2, FYN, GAS6, GATA3, GCG, GCN1, GLI3, GLRX2, GNA15, GNAI3, GNB1, GNGT1, GSS, GSTO2, HIPK2, HIRIP3, HNF1A, HOMER1, HRH4, HSPD1, ICE2, ID2, IGF1, IGF2BP2, IGSF21, IL2, IL32, ISL1, KCND3, KCNG1, KCNS1, KCTD9, KIFAP3, KITLG, KMT2D, KPTN, LAMA4, LARS1, LMO7, MAP1LC3A, MAP2K7, MAP4K3, MAPK1, MAPK14, MCM6, MDM2, MEF2C, MIPEP, MLH1, MSH2, MTMR7, MTMR9, MTOR, MYH7B, NCAPD3, NCDN, NDC80, NDUFA13, NEDD4, NEDD4L, NME2, NME3, NME5, NOS2, NPC2, NPHP3, NR1H2, NSD3, NSF, NUCLEOLIN, OPRM1, ORC1, OTULIN, PAIP2B, PALS1, PARP1, PARP10, PBX1, PCGF1, PDE10A, PDHA2, PEAK1, PFN2, PIGK, PITX3, PKD1, PKM, PKP2, PLA2G3, PLEKHG6, PNN, PPM1F, PPP2R5C, PRDM1, PRKCB, PRKCI, PROZ, PRPF3, PSMB4, PSMG3, PTPRC, RAD51, RALBP1, RAPGEF3, RARRES2, RBP4, RFC1, RHOA, RIF1, ROCK1, RPA3, RPGRIP1, RPS19, SAA4, SCARB1, SCRN3, SERPINI1, SH3PXD2A, SIRT2, SIX1, SKOR2, SLC22A11, SLC22A2, SLC34A1, SLC44A5, SLC4A7, SLC8A3, SMG6, SNAP23, SNX27, SOX8, SOX9, SPIN1, SPR, SPRTN, SPTBN2, STAB2, STAM, STARD7, STARD9, STAT3, STX4, SYT1, SYT13, TARS2, TBC1D22B, TBX5, TBXAS1, TCERG1, TDRD9, TERF2, THRA, TMED2, TNRC6A, TRPC4AP, TSPO, TTBK2, TUBA1B, UFD1, VDR, VPS4A, WASF3, WDR33, WDR62, WDR73, WFDC13, XPNPEP1, XRCC5, YBX1, YWHAE, ZAP70, ZDHHC6, ZNF207

Column: NIHMS1554664-supplement-Sup_DataSet_6.xlsx-Go_Neuron_BD-Unnamed_14
Genes (276): ABCB1, ABCG1, ABL1, ACD, ACTN2, ACTR2, ACVR1, ADAMTS8, ADCY10, ADCY2, ADCYAP1, ADORA2A, AGBL5, AGO1, AKAP9, APC, APH1A, APOA2, APOBEC3B, AQP2, ARL4A, ARSB, ASB1, ATG10, ATP13A1, ATP2B4, ATP6V0A1, BABAM2, BAG4, BAG5, BBS1, BCL6, BHMT2, BLMH, BMAL1, BMP7, BMPR1A, BUD31, C5, CACNA1C, CACNA1D, CALB1, CALCRL, CAMK2B, CBX5, CCAR2, CCL2, CDC34, CDKN2D, CERS2, CHMP2A, CHRNA3, CLASP1, CLCN6, CLTCL1, COX5B, CPSF1, CREBL2, CRKL, CTNS, CUBN, CYB5B, CYBA, CYP2W1, CYP3A5, DDHD2, DDX59, DENND1A, DEPDC1, DERL3, DGAT2, DHODH, DNAH1, DNM1L, DOCK2, DPH6, DYNLL1, EFNB2, EHD3, EML1, EP300, EPB41L2, EPB41L3, ERBB3, ERGIC2, ESR1, EVI5, EZR, F3, FLVCR1, FOXJ2, FOXO3, FSTL3, FUS, FYN, GAL, GAPDH, GATA3, GBA1, GBF1, GDF5, GGT7, GLTP, GNA15, GNAS, GNB5, GRHL2, GSK3A, H3C14, HCN3, HGF, HHAT, HIF1A, HIP1, HNF1A, HNRNPA2B1, HTR1B, IFNG, IGF1, IL2, IL23A, IPO5, IREB2, ITPKC, JMJD6, KANSL3, KAT6B, KCNB1, KCNG2, KIF14, KIF16B, KIF20A, KIF2A, KIF9, KMT2D, LCAT, LRAT, LTF, LTO1, MAGOHB, MAP4K3, MAP4K5, MAPK1, MAPK3, MAPK8IP2, MAPK9, MARK2, MEF2C, MERTK, MGLL, MLH1, MRTFA, MSH2, MTA3, MTMR4, MTOR, MVP, MXD1, MYH15, MYRF, NCOA6, NEDD4L, NFKB2, NHERF1, NME4, NME5, NPM3, NR1H3, NR2E1, NRDC, NRP2, NRXN2, NRXN3, ORC1, PACSIN2, PARD6A, PARP1, PARP10, PARS2, PCID2, PDE8B, PDPK1, PFN2, PI4KB, PIK3C2A, PIK3CB, PIN1, PIP5K1A, PKP1, PLA2G3, PM20D2, POLR2B, PON1, POR, PPARG, PPM1B, PPP1R9B, PPP2R1A, PRKAG1, PRKCD, PRKCQ, PRKD1, PRMT2, PROX1, PTK2B, PTK7, PTPRC, RAB38, RABGAP1, RAD51, RFC5, RHCG, RHOA, RNASEL, ROCK1, RORA, RPTOR, RTN4R, SCD, SDHAF2, SELE, SELENOS, SF3A2, SHH, SIRT1, SLC12A4, SLC25A19, SLC34A1, SLC46A1, SLC4A5, SNAI2, SNW1, SOD1, SORL1, SP100, SPG7, SRF, STAMBP, STAU1, STX1B, STXBP2, TENM4, TFAP2A, THRA, TLL1, TNFAIP3, TNFSF11, TNRC6C, TRAPPC6A, TRIM32, TSSK6, TTBK1, TTBK2, TYRO3, UBE2B, UCK1, UIMC1, UNC119B, UNC5D, VASH1, VPS39, VTI1A, WBP11, WBP4, WDR62, WFDC13, WNT5A, XAB2, XPNPEP3, XRCC5, YARS1, YBX2, YWHAE, ZAP70, ZBTB1, ZFAND2B

Column: NIHMS1554664-supplement-Sup_DataSet_6.xlsx-Go_Neuron_BD-Unnamed_15
Genes (256): ABCC2, ABCG1, ABL2, ADAMTS6, ADAP1, ADCYAP1, ADD1, ADORA2A, AGT, AKR1A1, AKR1B1, AKT3, ANKLE2, AP1M2, AP3M1, APOBEC3H, ARG1, ASH1L, ATG5, ATXN3, AXL, AZIN2, BAG4, BBS7, BHMT, BNIP3, CA11, CACNA1D, CACNB2, CAT, CCL2, CD40, CDC23, CDC42, CDC45, CDK5, CERS2, CHD8, CHFR, CHMP1A, CHN1, CKAP2, CLCA1, CLIP1, CLU, CMPK2, CNGA3, CNGB1, CPEB2, CRHBP, CRK, CRTC1, CRTC3, CTSC, CXCL12, CYP2D6, CYTH3, DAG1, DAZL, DDX39A, DGKD, DHFR, DISC1, DNAH1, DNM2, DPEP2, DUSP5, DYNLL1, EIF2AK1, EIF4A3, ENO1, EPB41L1, EPHA8, ERBB2, ERCC1, ERCC8, EYA1, EZR, F10, F7, FAS, FCER2, FGFR2, FIP1L1, FKBP6, FOXO3, GATA3, GCH1, GCK, GDAP1, GDE1, GDPD3, GNAI3, GNAS, GNB1, GOPC, GPRC5A, GRIA1, H2AZ1, HARS1, HDAC5, HERPUD1, HGF, HM13, HNF1A, HNRNPC, HOXB3, HSD17B7, HSP90AA1, HTR2A, HTR2B, IK, IL21, IL36RN, ILDR1, INPP4B, ITCH, KAT6B, KDM2B, KIF27, LCAT, LLGL2, LMAN1, LRP2, LRRFIP1, LTK, LUC7L3, MACROH2A1, MAEA, MAIP1, MAP1LC3B, MAP4K5, MAPK1, MAPK14, MAPK3, MPP2, MRE11, MSH2, MSI1, MTERF3, MTMR2, MTOR, MYBL1, MYBL2, NAV2, NBN, NCOA6, NDUFS1, NEDD4, NHERF1, NME5, NOX4, NPHP3, P2RX4, PANX1, PARP10, PCGF6, PCID2, PDCD10, PDE4D, PDGFRB, PDPK1, PKHD1, POLD1, POLQ, POR, PPA2, PPARG, PPARGC1A, PPM1A, PPP1R15A, PPP5C, PRDM16, PRDX1, PRKCZ, PROM2, PSEN1, PSMD4, PTGS2, PTN, PTPRN, RAB11A, RABEP1, RABL2B, RAD50, RAD51C, RAD9B, RALBP1, RDH10, RDH11, RERG, RFFL, RGS8, RHOA, RNASEH2A, RPA1, RPA2, RPH3A, RPTOR, RTN4R, SCTR, SDHD, SEC24B, SETD6, SFRP1, SIRT2, SKOR2, SLAIN2, SLC18A1, SLC22A25, SLC25A32, SLC34A2, SLC4A7, SMU1, SNAP29, SNX19, SPATA20, SPI1, SRF, SRP9, ST8SIA6, STARD9, STYK1, SUFU, SYT1, TERF2, TESK2, TG, TGFBR1, TGM1, THADA, TMED1, TNFAIP3, TNIP3, TPH1, TPP2, TRIOBP, TSPO, TYMP, TYR, UBR1, UNC50, UQCRB, VRK1, VRK2, WASHC2C, WDR82, WFDC12, WNT10B, WNT5A, WNT6, XAB2, YEATS4, YIF1A, ZAP70, ZNF326

Column: NIHMS1554664-supplement-Sup_DataSet_6.xlsx-Go_Neuron_BD-Unnamed_16
Genes (261): AACS, ABCG1, ACTR1B, ACVR2A, ADCY7, AGAP2, AGO1, AGO3, ALDH1A2, AP1B1, APOA1, APOA2, APOA4, APOBEC3G, APOE, ARFGEF1, ARL6IP1, ASB16, ATF7IP, ATP1A2, ATP6V1H, ATP9A, AVP, AXIN1, AXL, BABAM2, BAX, BDP1, BMP6, BMPR1A, BNIP3, BNIP3L, BRCA1, BRMS1, CA12, CACNA1C, CACNB2, CAMSAP3, CAPN1, CASP6, CASQ2, CCL7, CD320, CD40, CDC42, CECR2, CENPA, CFAP20, CHD7, CHFR, CHRNA3, CHRNB2, CLASP1, CLCA4, CNOT3, CORO1A, COX8A, CSE1L, CTSZ, CYBA, CYLD, DDX27, DENND1B, DGUOK, DHODH, DPCD, DSP, DTX3L, DUSP10, EGR2, EIF4EBP2, ENPEP, EPHA7, ERBB3, EYA1, FAM13B, FCER1G, FGFR1, FKTN, FLT1, FOXC1, FOXP1, G6PC3, GABARAPL2, GABBR2, GAPDH, GAS6, GBA1, GBF1, GLI1, GLP2R, GNB1, GNB3, GNRH1, GOT1, GSK3B, H2AC21, HAGH, HDAC4, HES2, HES3, HIP1, HIPK2, HOXB1, HPR, HPX, HSPD1, HTRA2, HYAL2, IL21, KCND3, KIF15, KLC1, KLC2, KMT2D, KRT31, LCAT, LIPE, LOXL2, LRCH4, MAGOH, MAP3K4, MCM3AP, MDM2, MERTK, MIOX, MMUT, MNAT1, MSH2, NAALAD2, NAP1L1, NCAN, NDC80, NEDD4, NEDD4L, NEURL1, NLRC5, NME7, NOD1, NR1H2, NUCKS1, NUCLEOLIN, NUSAP1, OAZ3, OPRM1, OSBPL7, OSBPL8, PABPC4, PARD6A, PARP1, PATZ1, PDLIM5, PGAP3, PHACTR3, PI4K2B, PIEZO1, PIGV, PIK3R3, PKN1, PLAC8, PLEKHG6, POLK, POR, PPARGC1A, PPP2R5B, PREX1, PRKAR1A, PRKCD, PRKCI, PRSS21, PSMB4, PSRC1, PTGES3, PTGIS, PTK7, PTN, PTPMT1, QARS1, RAB11FIP2, RAB27B, RAB7A, RABEP1, RAD17, RAD23B, RBM14, RFC2, RFTN1, RHOA, RIPK1, RNF125, RNF8, RNPEPL1, RPA3, RPL13A, RPL8, RPS6KA2, RPTOR, RTN4, SCFD1, SCRIB, SEC61B, SETD6, SEZ6, SFRP2, SHH, SIRT2, SIX1, SIX4, SLC22A12, SLC37A1, SLC44A2, SMARCD3, SMPD3, SMURF1, SNAP23, SNRPA, SNRPB, SOAT1, SRF, SRI, SRSF9, STAP1, STAT3, SUN2, SYNCRIP, SYT11, TARS2, TERF2, TGFB1, THBS1, THRA, THY1, TIGAR, TJP2, TMEM127, TNFSF4, TNIP3, TNPO1, TNRC6B, TRIM46, TRIM54, TTLL1, TUT1, TWIST1, UBASH3B, UBE2B, UBIAD1, UQCRQ, VLDLR, VPS4A, VRK2, VTI1B, WASF3, WFDC5, WFS1, WNT2, WNT3, WNT5A, XRCC5, YWHAE, YY1

Column: NIHMS1554664-supplement-Sup_DataSet_6.xlsx-Go_Neuron_BD-Unnamed_17
Genes (252): ABCD3, ACHE, ADAMTSL4, ADORA1, AFF4, AHCYL2, AKR1B1, ALDH3B1, AMBP, ANKFY1, APOBEC3D, APOC3, APOC4, ARHGAP31, ARHGEF10L, ARL3, ARPC1B, ATP11B, ATP2A2, AURKA, BANK1, BAX, BBS1, BMP4, BMP6, CACNA1D, CAPN3, CASR, CCK, CCL2, CDCA2, CELF1, CEMIP, CHRNA4, COA8, COX7B2, CPSF7, CPT1A, CRH, CRK, CTNNA2, CYLD, CYP19A1, CYP27B1, DALRD3, DCT, DDX11, DDX31, DEPDC1, DGAT2, DGCR8, DICER1, DLG2, DLG4, DNAAF19, DNAH6, DNM2, DRD4, DSP, DTNBP1, DTYMK, DUOX1, DYNLL1, DYRK1A, ECM1, EFNB3, EGF, EGR2, EP300, EPHA8, EPO, ERBB2, ESCO2, EXOSC3, EYA1, FAF2, FAHD1, FAP, FBXO5, FEN1, FGF8, FGFR1, FGFR2, FNDC5, FOLR1, FOLR2, FZD1, GABRA1, GBP1, GLI1, GNAO1, GNB1, GNB5, GPI, GRIK5, GRN, GSS, GSTO2, GTF2F2, GTF3C2, GYS2, H2BC21, HCN3, HNRNPA1, HTR7, IGF1, ITCH, ITK, ITPK1, ITPR2, JAKMIP1, KATNB1, KCNA1, KCNK2, KCTD13, KDM3B, KHSRP, KITLG, KLC2, LAMC2, LMBRD1, LRP11, LRP8, LSS, LZTS1, MAP2, MAPK3, MAPK8IP1, MAPKAPK5, MARK2, MEF2C, MICALL2, MPP2, MRPL11, MRTFA, MSH3, MTHFD1, MYC, MYEF2, MYOD1, MYRF, NAB2, NAE1, NCOA3, NEDD4L, NPEPPS, NSFL1C, NTN4, OSBPL8, OTUB1, PAFAH1B1, PANX1, PARK7, PARP10, PARS2, PCID2, PCNT, PDE1B, PDGFRB, PDP1, PDPK1, PEX11G, PGLYRP3, PIAS2, PIKFYVE, PKD2, PLA2G15, PLEC, PLEKHB1, PLEKHB2, PNKP, POLD1, PPARG, PPARGC1A, PPP1CC, PPP1R9B, PRKAR1A, PRKCA, PRKCD, PRKCH, PRKCZ, PRKD1, PRMT2, PSMA2, PSMA6, PTBP2, PTGS2, PVR, R3HCC1L, RAB2A, RAC1, RAD50, RANBP9, REEP2, RGCC, RHOQ, RORA, RPA1, RPGRIP1L, RPH3A, SDCBP, SEC14L1, SEMG2, SEZ6, SH3GL3, SIKE1, SIRT1, SIRT2, SIX1, SLC20A2, SLC25A20, SLC26A6, SLC27A5, SLC8A3, SNAI1, SNAP23, SNCAIP, SNPH, SNRPB2, SOX5, SRF, SRPRA, STRA6, STX4, TAB2, TBX1, TCF3, TCP1, THOC5, TJP2, TM6SF1, TNR, TOM1, TRARG1, TSPYL4, TTBK1, TUBB1, UBE2B, UBR1, UNC13A, USP10, VLDLR, VPS36, WAPL, WBP11, WDR62, WNT1, WNT2, WNT5A, YTHDC2, YWHAE, ZRANB3
